Paper: PMC3584666
Source: Rummagene, which extracts columns of genes from supplementary tables. Genes are given as human symbols even where the study used another organism, and not in the table's order.

Column: emm201328a.nxml--Unnamed_0
Caption: such as bacteria, viruses, fungi, and protozoa. Different PAMPs are recognized by different TLRs (**Table 1**)  TLRs and their ligands, adaptor usage, and cytokine productionReceptorTLR1/ TLR2TLR2/ TLR6TLR3TLR4TLR5TLR6/ TLR4TLR7TLR8TLR9TLR10TLR11TLR13
Genes (7): TLR10, TLR8, TLR4, TLR7, TLR3, TLR5, TLR9
